Paper: PMC12412287
Source: Rummagene, which extracts columns of genes from supplementary tables. Genes are given as human symbols even where the study used another organism, and not in the table's order.

Column: RAF-25-0013.nxml-Table_1-Gene_name
Genes (20): SLC25A5 DBT HSPD1 FLNA TRIM21 GJA1 C3 FLNB PLEC ATAD3A PCCA ITIH2 CLIP1 HSPA8 PCCB THBS1 CYP11A1 MVP FLNC HSPA9

Column: RAF-25-0013.nxml-Table_2-Gene_name
Genes (20): CLIP1 EPRS1 TUBA1B FLNC ATAD3A PRKDC HSPA9 NUMA1 MVP PPFIBP1 PCCA PFKP PLEC CKAP4 FLNA PCCB FLNB MTCL2 DBT HSP90AB1
